Paper: PMC4794806
Source: Rummagene, which extracts columns of genes from supplementary tables. Genes are given as human symbols even where the study used another organism, and not in the table's order.

Column: srep23074.nxml--Abbreviation
Caption: at 72 °C. The nucleotide sequences of the PCR primers used are given in **Table 2**  Nucleotide sequences of the PCR primers usedGAPDHDPP4FABP4ACSM5APOEPPARγC1αPDK4PLIN1SULF1PDGFRLFGF7
Genes (10): ACSM5 APOE DPP4 FABP4 FGF7 GAPDH PDGFRL PDK4 PLIN1 SULF1
